Source: Rummagene, which extracts columns of genes from supplementary tables. Genes are given as human symbols even where the study used another organism, and not in the table's order.

Genes (6): SOD2, GAPDH, TP53, TCEAL1, PRDX1, CDKN2A
Column: cddis201482x7.doc-0-Gene
Caption: Click here for additional data file

Paper: PMC3973228
